Source: Rummagene, which extracts columns of genes from supplementary tables. Genes are given as human symbols even where the study used another organism, and not in the table's order.

Genes (5): AKT1, EGFR, IGF1R, MAPK14, NFKB1
Column: fnut-09-966276.nxml--Gene_name
Caption: MAPK14 were identified with high degree value as the key targets of the network (**Table 2**)  The key AD-associated targets of ellagic acid and urolithinsAKT1IGF1RNFKB1EGFRMAPK14

Paper: PMC9378864
